Paper: PMC9069107
Gene lists read by software from the paper's tables and supplementary files (Rummagene). Names were converted to human gene symbols, whatever the organism studied; row order is not kept.

Column: Table_2.xlsx-Sheet1-Unnamed_2
Caption: to identify TME subtypes. The detailed information about the 29 Fges was showed in **Supplementary Table S2**  Click here for additional data file
Genes (27): CA9 CCL17 CCL2 CD19 CD28 COL1A1 CSF2 CXCL8 CXCL9 FN1 FOXP3 HLA-A HLA-DRA IDO1 IFNG IL10 IL4 MKI67 MPO NKG7 NOS2 NOS3 PDCD1 SNAI1 TBX21 TNF VEGFA

Column: Table_2.xlsx-Sheet1-Unnamed_3
Caption: to identify TME subtypes. The detailed information about the 29 Fges was showed in **Supplementary Table S2**  Click here for additional data file
Genes (29): ARG1 CCL22 CCL7 CD160 CD274 CD40 COL1A1 COL1A2 CSF3 CTLA4 CXCL1 CXCL10 ELANE ESCO2 GZMA HLA-B HLA-DRB1 IFNB1 IL2 IL5 ITK KDR MMP9 MRC1 MS4A1 SNAI2 TGFB1 TNF VEGFB

Column: Table_2.xlsx-Sheet1-Unnamed_4
Caption: to identify TME subtypes. The detailed information about the 29 Fges was showed in **Supplementary Table S2**  Click here for additional data file
Genes (28): CCL1 CCL8 CD244 CD3D CD40LG CETN3 COL1A2 COL5A1 CTLA4 CXCL11 CXCL12 CXCL2 FLT1 GZMB HLA-C HLA-DMA IFNA2 IL10 IL13 IL1B MMP2 MSR1 PRTN3 TGFB2 TNFRSF13C TNFRSF4 TWIST1 VEGFC

Column: Table_2.xlsx-Sheet1-Unnamed_5
Caption: to identify TME subtypes. The detailed information about the 29 Fges was showed in **Supplementary Table S2**  Click here for additional data file
Genes (29): ACTA2 B2M CCL26 CCL28 CCL3 CD163 CD3E CDK2 COL4A1 CR2 CTSG CX3CL1 CXCL5 CYBB HLA-DPA1 ICOS IL10 IL21 LAG3 MMP1 NCR1 PDGFC PRF1 SOCS3 TGFB3 TNFRSF18 TWIST2 VCAM1 XCL1

Column: Table_2.xlsx-Sheet1-Unnamed_6
Caption: to identify TME subtypes. The detailed information about the 29 Fges was showed in **Supplementary Table S2**  Click here for additional data file
Genes (29): CCL11 CCL3 CCND1 CCR2 CCR4 CCR8 CD3G CMKLR1 COL3A1 CSF1R CXCL8 CXCR1 FGF2 GATA3 GZMK HLA-DPB1 IL22 IL6 KLRC2 MMP3 PDCD1LG2 PTGS2 TAP1 TBX21 TNFRSF17 TNFRSF9 TNFSF10 VWF ZEB1

Column: Table_2.xlsx-Sheet1-Unnamed_7
Caption: to identify TME subtypes. The detailed information about the 29 Fges was showed in **Supplementary Table S2**  Click here for additional data file
Genes (27): BTLA CCL4 CCNE1 CCR4 CCR8 CD27 CDH5 CXCL8 CXCR2 FAP HLA-DMB IKZF4 IL21 IL4I1 IRF5 KITLG KLRK1 MIF MMP12 NCOR2 STAT4 TAP2 TNFRSF13B VTN XCR1 ZAP70 ZEB2

Column: Table_2.xlsx-Sheet1-Unnamed_8
Caption: to identify TME subtypes. The detailed information about the 29 Fges was showed in **Supplementary Table S2**  Click here for additional data file
Genes (25): AURKA CCR10 CD22 CD226 CD80 CDH2 CSF1R CX3CR1 CXCL5 CXCR1 FCGR3B FLT1 GNLY HAVCR2 HLA-DQB1 IKZF2 IL12A IL12RB2 IL6 LGALS7 LRP1 MMP7 MMRN1 SIGLEC1 TAPBP

Column: Table_2.xlsx-Sheet1-Unnamed_9
Caption: to identify TME subtypes. The detailed information about the 29 Fges was showed in **Supplementary Table S2**  Click here for additional data file
Genes (19): AURKB CCL5 CD177 CD248 CD68 CD79A CD86 CSF1 CSF1R CXCR2 ENG FASLG GZMH HLA-DQA1 IL12B LGALS9 MMP11 PGF TIGIT

Column: Table_2.xlsx-Sheet1-Unnamed_10
Caption: to identify TME subtypes. The detailed information about the 29 Fges was showed in **Supplementary Table S2**  Click here for additional data file
Genes (18): CCR3 CD28 CD40LG CD79B CIITA CLEC14A COL6A1 CSF2RA CXCL5 CXCR3 E2F1 FFAR2 GNLY IL23A LAMA3 PLOD2 TBX21 VSIR

Column: Table_2.xlsx-Sheet1-Unnamed_11
Caption: to identify TME subtypes. The detailed information about the 29 Fges was showed in **Supplementary Table S2**  Click here for additional data file
Genes (14): ADAMTS4 BLK CD5 CD83 COL6A2 CSF3R EOMES IFNG KDR LAMB3 MMRN2 MYBL2 PGLYRP1 VSIR

Column: Table_2.xlsx-Sheet1-Unnamed_12
Caption: to identify TME subtypes. The detailed information about the 29 Fges was showed in **Supplementary Table S2**  Click here for additional data file
Genes (11): ADAMTS5 ANGPT1 BUB1 CD8A COL6A3 CXCR4 FCRL5 KIR2DL4 LAMC2 TNFSF4 TRAT1

Column: Table_2.xlsx-Sheet1-Unnamed_13
Caption: to identify TME subtypes. The detailed information about the 29 Fges was showed in **Supplementary Table S2**  Click here for additional data file
Genes (10): ANGPT2 CD8B CXCL12 EOMES ICOSLG IL6R LOX PAX5 PLK1 TNC

Column: Table_2.xlsx-Sheet1-Unnamed_14
Caption: to identify TME subtypes. The detailed information about the 29 Fges was showed in **Supplementary Table S2**  Click here for additional data file
Genes (8): CCNB1 CXCR2 ELN FBLN1 GZMB STAP1 TEK TNFSF9

Column: Table_2.xlsx-Sheet1-Unnamed_15
Caption: to identify TME subtypes. The detailed information about the 29 Fges was showed in **Supplementary Table S2**  Click here for additional data file
Genes (7): CCL15 CD70 COL5A1 FGFBP2 LUM MCM2 VWF

Column: Table_2.xlsx-Sheet1-Unnamed_16
Caption: to identify TME subtypes. The detailed information about the 29 Fges was showed in **Supplementary Table S2**  Click here for additional data file
Genes (6): CDH5 COL11A1 CSF1 KLRF1 MCM6 MFAP5

Column: Table_4.xlsx-Table_S4-Table_S4_The_interactions_between_chemokines_and_their_receptors_in_11_immune_cells
Caption: . The chemokine–receptor pairs in all of the above immune cells were displayed in **Supplementary Table S4**  Click here for additional data file
Genes (16): CCL19 CCL2 CCL21 CCL22 CCL3 CCL4 CCL5 CCL8 CXCL10 CXCL11 CXCL12 CXCL13 CXCL16 CXCL9 XCL1 XCL2

Column: Table_4.xlsx-Table_S4-Unnamed_1
Caption: . The chemokine–receptor pairs in all of the above immune cells were displayed in **Supplementary Table S4**  Click here for additional data file
Genes (11): CCR1 CCR2 CCR3 CCR4 CCR5 CCR7 CXCR3 CXCR4 CXCR5 CXCR6 XCR1

Column: Table_3.xlsx-up-regurated_genes-Table_S3_63_upregulated_genes_in_the_high-immunity_cohort
Caption: NKG7 were found to be significantly upregulated, which are associated with tumor immunity ( **Supplementary Table S3**)  Click here for additional data file
Genes (63): ADORA2A CCL25 CCL4 CCL5 CD2 CD27 CD38 CD3D CD7 CD8A CD8B CR1L CRTAM CXCL10 CXCL13 CXCL9 CXCR3 DTHD1 FASLG FCRL1 FCRL2 FCRL3 FCRL4 GBP4 GBP5 GPR171 GTSF1L GZMA GZMH GZMK HAVCR1 IDO1 IFNG IKZF3 IL21 JAKMIP1 KIR2DL4 KLRC1 KLRD1 LAG3 LCN8 NEUROG3 NKG7 PDCD1 PLA2G2D PRF1 PYHIN1 SH2D1A SIGLEC8 SIRPG SIT1 SLAMF6 SLC27A2 STAP1 TARP TBX21 THEMIS TIGIT TNFRSF17 TRAT1 UBD XCL2 ZBP1

Column: Table_3.xlsx-down-regurated_genes-Table_S3_384_downregulated_genes_in_the_high-immunity_cohort
Caption: NKG7 were found to be significantly upregulated, which are associated with tumor immunity ( **Supplementary Table S3**)  Click here for additional data file
Genes (382): A2ML1 AADACL2 AADACL3 ABCA12 ACER1 ADCY8 AGR3 AKR1B10 AKR1B15 ALDH3B2 ALOX12B ALOXE3 AMY1A ANXA8 AP1M2 AQP3 AQP5 ARG1 ARSF ASPRV1 ATP12A BBOX1 BNC1 BNIPL C19orf33 C6orf141 C6orf15 CA10 CACNG7 CALML3 CALML5 CAPNS2 CARD18 CASP14 CBLC CBLN2 CDH22 CDSN CEACAM6 CHP2 CHRNA9 CIDEA CLCA2 CLDN17 CLDN4 CLEC2A CNFN CNTN6 CNTNAP5 COL17A1 COL20A1 COL2A1 COL4A6 CRABP1 CRABP2 CRCT1 CSF3 CSMD3 CST6 CWH43 CXCL5 CXCR1 CYP24A1 CYP4F2 CYP4F22 CYP4F3 DAB1 DCD DCX DEFB1 DEFB103B DEFB4A DLX2 DLX3 DSC1 DSC2 DSC3 DSG1 DSG3 DSP DUOXA1 DUOXA2 EDN3 ELMOD1 ELSPBP1 EPGN EPHX3 EPN3 EPPK1 EREG EVPL FADS6 FAM25A FAT3 FBN3 FERMT1 FETUB FEV FGF10 FGFBP1 FGFR3 FLG FLG2 FOXN1 FOXQ1 GABRA2 GABRA4 GAP43 GGT6 GJB2 GJB3 GJB4 GJB5 GJB6 GPR15LG GPR87 GPRIN2 GPX2 GRHL2 GRHL3 GRIA1 GRIA2 GRIA4 GRID2 GSDMC HAL HAPLN1 HEPHL1 HMX1 HOXD11 HS3ST6 HTN3 IGF2BP1 IGFL1 IGFL3 IL11 IL20RB IL38 IRX4 ITGB6 IVL KANK4 KCNA4 KCNQ2 KERA KLK10 KLK11 KLK12 KLK13 KLK5 KLK6 KLK7 KLK8 KLK9 KPLCE KPRP KRT1 KRT10 KRT14 KRT15 KRT16 KRT17 KRT2 KRT25 KRT31 KRT33B KRT34 KRT5 KRT6A KRT6B KRT6C KRT71 KRT74 KRT75 KRT77 KRT78 KRT79 KRT80 KRT9 KRTDAP LAD1 LCE1A LCE1B LCE1C LCE1D LCE1E LCE1F LCE2A LCE2B LCE2C LCE2D LCE3A LCE3C LCE3D LCE3E LCE5A LCE6A LCN2 LGALS7 LGALS7B LGR5 LHX8 LIPK LIPM LIPN LMO1 LRP1B LRRTM3 LY6D LY6G6C LYPD3 MAL2 MEOX2 MMP1 MMP10 MMP3 MS4A15 MSMP MUCL1 NDP NDST3 NEFM NEU2 NGEF NLRP10 NOS1 NPTX2 NRXN1 NTSR1 ODAD2 OTOP3 OTOR OVOL1 OVOL2 PCK1 PDZK1IP1 PGC PGLYRP3 PGLYRP4 PI3 PIK3C2G PIWIL1 PKP1 PKP3 PLA2G2F PLA2G3 PLA2G4D PLA2G4E PLA2G4F PNPLA1 POF1B POU2F3 PPBP PPP2R2C PRB1 PRB2 PROM2 PRSS22 PRSS3 PRSS8 PSAPL1 PSORS1C2 PTN PTPRN PYDC1 QRFPR RAB25 RAET1E RAET1L RELN REN RHOV RNASE7 RNF222 ROS1 RP1 RPTN RTL1 S100A14 S100A2 S100A7 S100A7A S100A8 S100A9 S100P SACK1A SACK1B SACK1C SBSN SCEL SCGB1A1 SCGB2A2 SCGN SCNN1A SCNN1G SDR16C5 SDR9C7 SERPINA12 SERPINB12 SERPINB13 SERPINB2 SERPINB3 SERPINB4 SERPINB5 SERPINB7 SFN SFTPD SH3RF2 SHISA9 SLC10A6 SLC15A1 SLC18A3 SLC1A6 SLC26A9 SLC39A2 SLC5A1 SLC6A11 SLC6A14 SLC6A2 SLITRK6 SLPI SLURP1 SOST SOX11 SOX21 SPANXC SPHKAP SPINK5 SPINK6 SPINK7 SPRR1A SPRR1B SPRR2A SPRR2B SPRR2D SPRR2E SPRR2F SPRR2G SPRR4 ST8SIA2 ST8SIA5 STAC2 STATH STMN2 SULT1E1 SULT2B1 SYT8 SYTL5 TAC1 TACSTD2 TFAP2B TGM1 TGM3 THEM5 TMEFF2 TMEM132D TMEM184A TMEM40 TMEM45B TMPRSS11D TMPRSS4 TNS4 TP53AIP1 TP63 TRHDE TRIM29 UGT1A6 UGT1A7 UNC5D UNC93A USH1G VAT1L VIT VSNL1 WFDC12 WFDC5 WIF1 WNT7B XDH XIRP2 ZFP42 ZNF750

Column: Table_5.xlsx-Table_S5-Table_S5_The_differences_of_significantly_mutated_genes_and_their_CNVs_between_the_high-immunity_and_low-immunity_cohort_The_CNVs_of_NBPF1_PARM1_and_TP53_were_missing
Caption: different MAFs between the high-immunity and low-immunity cohort (Fisher’s exact test, p < 0.05, **Supplementary Table S5**)  Click here for additional data file
Genes (15): B2M BRAF CDKN2A FLT3 HRAS KRAS NBPF1 NF1 NRAS PARM1 PPP6C PRB2 PTEN RAC1 TP53
